Paper: PMC6626945
Gene lists read by software from the paper's tables and supplementary files (Rummagene). Names were converted to human gene symbols, whatever the organism studied; row order is not kept.

Column: JDI-10-947-s001.docx-0-Genes
Caption: Table S1 ¦ The list of 26 genes known to cause mature onset diabetes of the young and/or neonatal diabetes and the average read depth at each locus  Click here for additional data file
Genes (9): CEL, GCK, GATA4, EIF2AK3, HNF1A, BLK, ABCC8, GLIS3, GATA6

Column: JDI-10-947-s001.docx-0-Genes_1
Caption: Table S1 ¦ The list of 26 genes known to cause mature onset diabetes of the young and/or neonatal diabetes and the average read depth at each locus  Click here for additional data file
Genes (9): INS, NEUROD1, NEUROG3, HNF4A, KLF11, IER3IP1, MNX1, KCNJ11, HNF1B

Column: JDI-10-947-s001.docx-0-Genes_2
Caption: Table S1 ¦ The list of 26 genes known to cause mature onset diabetes of the young and/or neonatal diabetes and the average read depth at each locus  Click here for additional data file
Genes (8): NKX2-2, PDX1, PAX4, RFX6, ZFP57, SLC19A2, PTF1A, SLC2A2
